Source: Rummagene, which extracts columns of genes from supplementary tables. Genes are given as human symbols even where the study used another organism, and not in the table's order.

Genes (17): BRCA1, BRCA2, BRIP1, CDK12, FANCA, FANCB, FANCC, FANCD2, FANCE, FANCF, FANCG, FANCI, FANCL, FANCM, PALB2, RPL13A, SLX4
Column: NIHMS756732-supplement-supp_table5.xlsx-Supplemental__Table_5-Supplemental_Table_5_Primer_sequences_for_QRT-PCR; NIHMS756732-supplement-supp_table6.xlsx-Supplemental__Table_6-Supplemental_Table_5_Primer_sequences_for_QRT-PCR
Caption: manufactures procedures were followed precisely. PCR primer sequences and siRNA sequences are in the **Supplemental Tables 5**

Genes (16): BRCA1, BRCA2, BRIP1, CDK12, FANCA, FANCB, FANCC, FANCD2, FANCE, FANCF, FANCG, FANCI, FANCL, FANCM, PALB2, SLX4
Column: NIHMS756732-supplement-supp_table4.xlsx-Supplemental__Table_4-Supplemental_Table_4_Target_sequences_for_siRNAs

Paper: PMC5045679
